Paper: PMC3531417
Gene lists read by software from the paper's tables and supplementary files (Rummagene). Names were converted to human gene symbols, whatever the organism studied; row order is not kept.

Column: pone.0053013.s001.xls-Supporting_information-Table_S1_Selection_of_5_polymorphisms_after_2_screening_stages_with_18_BMD-associated_polymorphisms
Caption: screening and 2 SNPs after the second screening were excluded in the following analyses (**Table S1**)  Selection of 5 polymorphisms after 2 screening stages with 18 BMD-associated polymorphisms.(XLS)  Click here for additional data file
Genes (13): CTNNB1, DOK6, ESR1, GALNT3, MEPE, NUFIP1, OSBPL1A, SOX4, SOX6, TBC1D8, TNFRSF11B, TNFSF11, ZBTB40
